Source: Rummagene, which extracts columns of genes from supplementary tables. Genes are given as human symbols even where the study used another organism, and not in the table's order.

Genes (16): TREX1 ADAR STING1 IFIH1 ACP5 PSMB8 PSMA3 SAMHD1 POLA1 RIGI RNASEH2C RNASEH2B SKIC2 RNASEH2A ISG15 PSMB4
Column: JEM_20161596.nxml--Gene
Caption: genotypes in which we consider that the link to enhanced interferon signaling is established (**Table 1**)  Genotypes considered as type I interferonopathies in this manuscript, with protein function, link to interferon signaling, proposed molecular mechanism, and currently recognized associated clinical phenotypesTREX1SAMHD1TMEM173RNASEH2ARNASEH2BRNASEH2CPOLA1ADAR1IFIH1RIG-ISKIV2LUPS18ISG15PSMB8PSMB4PSMA3ACP5C1q

Paper: PMC5110029
